Gene lists read by software from the paper's tables and supplementary files (Rummagene). Names were converted to human gene symbols, whatever the organism studied; row order is not kept.

Genes (129): ACSS2, ADAP2, ADAT3, ADRB2, ATP1B1, BMI1, BST2, CA2, CALCOCO2, CBR1, CCND3, CCS, CD164, CD33, CD68, CEBPA, CEBPD, CENPK, CEP70, CFD, CHCHD10, CIAO3, CNDP2, COPB1, COPS6, CPD, CRAMP1, CTSD, CTSZ, CXXC5, CYB5R4, CYFIP2, DAPK1, DENND1C, DENND6B, DHX58, DOK3, DRAM1, DUSP5, EGFL7, EXOC3, FAH, FCER1G, GBA1, GFI1, GP9, GPR27, GPT2, GRHPR, GSDMD, GYG1, H1-0, HAVCR2, HOXA6, HOXB5, HS1BP3, IKZF4, IL5RA, IRF8, ITGA5, KCTD5, LAMA5, LAPTM4B, LDAF1, LRG1, LSM10, LTBR, LY6E, LYZ, MICB, MLKL, MPO, MS4A6A, MVP, NANS, NAPRT, NCOA4, NHERF1, NLRP3, NOCT, NTHL1, NUDT5, PAM, PBX3, PCK2, PDK3, PDXK, PFN1, PGM1, POLE4, POLR1F, POR, PPP2R5B, PRDX2, PRRT3, PSME2, PUM1, RAB34, RDH13, REC8, RFC3, RNF13, RNF166, RNH1, S100A6, SCYL1, SEC23B, SELL, SEMA4A, SEMA4C, SH2D1A, SLC27A3, SLC35E3, SLC4A2, SOD1, SPRY1, ST3GAL4, STK11IP, SUCLG1, SYTL1, TATDN3, TMED2, UBXN2B, UGP2, VAMP5, VIM, ZNF185, ZNF511, ZNF783
Column: 13045_2014_66_MOESM5_ESM.xlsx-List1-Table_S3_Genes_with_strong_negative_correlation_between_TSS_adjacent_DNA_methylation_levels_and_their_expression

Genes (6): DHRS3, GAPDH, MN1, PBX3, SPARC, ST18
Column: 13045_2014_66_MOESM9_ESM.xlsx-List1-Table_S6_TaqMan_gene_expression_assays_IDs

Paper: PMC4197269
